Paper: PMC3782517
Gene lists read by software from the paper's tables and supplementary files (Rummagene). Names were converted to human gene symbols, whatever the organism studied; row order is not kept.

Column: onci-2-e25238.nxml--Target
Genes (6): TLR5 TLR9 TLR7 TLR3 TLR8 TLR2
